Paper: PMC10283056
Source: Rummagene, which extracts columns of genes from supplementary tables. Genes are given as human symbols even where the study used another organism, and not in the table's order.

Column: thnov13p3310s2.xlsx-Table_S1-Table_S1_Correlation_analysis_of_MIR222HG_with_PN_and_MES_marker_genes_Correlation
Caption: Supplementary tables  Click here for additional data file
Genes (7): ASCL1 CD44 CHI3L1 DLL3 NCAM1 OLIG2 SERPINE1

Column: thnov13p3310s2.xlsx-Table_S2-Unnamed_33
Caption: Supplementary tables  Click here for additional data file
Genes (225): ACTA2 ACTB ACTBL2 ACTR2 ADAR AHNAK ALB ALDOA ALDOC ANXA1 ANXA2 ANXA5 APMAP ARG1 ARHGDIA ARPC4 ATP12A ATP5F1A ATP5F1B AZGP1 CA2 CALML3 CALR CAP1 CAPZA1 CASP14 CAT CCT8 CDSN CFL1 CIB2 CKB CLIC1 CRYZ CST6 CSTA CTSD DCD DHX9 DIRAS2 DSC1 DSG1 DSP DTYMK EEF1A2 EEF1D EEF1G EIF2AK2 EIF2S1 ENO1 ENO2 EZR FABP5 FASN FLG FLG2 FUBP1 GAPDH GGCT GSDMA GSTM4 H2BC21 HBB HNRNPA1 HNRNPA2B1 HNRNPA3 HNRNPAB HNRNPCL1 HNRNPD HNRNPH1 HNRNPK HNRNPL HNRNPR HNRNPU HRNR HSP90AA1 HSP90AB1 HSPA1L HSPA8 HSPA9 HSPB1 HSPD1 IDH1 IFIT5 IGF2BP2 ILF2 ILF3 JUP KHDRBS1 KPRP KRT1 KRT10 KRT12 KRT14 KRT16 KRT17 KRT2 KRT23 KRT3 KRT32 KRT33A KRT38 KRT5 KRT6A KRT6B KRT74 KRT77 KRT78 KRT80 KRT81 KRT82 KRT84 KRT9 LACRT LCN1 LCP1 LDHA LDHB LTF LYZ MAT2A MDH1 MDH2 MUTYH MYH3 NACA NME1 NPM1 NUCLEOLIN P4HB PARK7 PC PCBP1 PDIA6 PEBP1 PFN1 PGD PGK1 PHB1 PHB2 PHGDH PIGR PIP PKM PKP1 PMEPA1 PNP PPIA PPIB PPT1 PRDX1 PRDX2 PRDX6 PRSS1 PRSS3 PTBP1 PTMA RAB11A RAB5C RAB7A RANBP1 RPL11 RPL18A RPL22 RPL23A RPL27A RPLP0 RPLP2 RPS10 RPS11 RPS14 RPS18 RPS2 RPS20 RPS3 RPS4X RPS6 RPS8 RPSA RTCA S100A6 S100A7 S100A8 S100A9 SBSN SCGB2A2 SEMG1 SEMG2 SERBP1 SERPINB12 SERPINB3 SET SFPQ SFXN3 SP100 SRP14 SRSF2 SRSF6 SSB SSBP1 STAU1 SUB1 SYNCRIP TAGLN2 TALDO1 TGM1 TGM3 TMEM109 TMX1 TPI1 TPM3 TUBA1A TUBA4A TUBB TUBB4B TUFM TXN UBA52 VCL VIM YWHAB YWHAE YWHAG YWHAQ YWHAZ

Column: thnov13p3310s2.xlsx-Table_S4-Table_S4_Correlation_analysis_of_SPI1_with_PN_and_MES_marker_genes_Correlation
Caption: Supplementary tables  Click here for additional data file
Genes (8): ASCL1 CD44 CHI3L1 DLL3 NCAM1 OLIG2 SERPINE1 SPI1
